Paper: PMC8338807
Gene lists read by software from the paper's tables and supplementary files (Rummagene). Names were converted to human gene symbols, whatever the organism studied; row order is not kept.

Column: 10120_2021_1190_MOESM2_ESM.xlsx-Sup_Table_2-Gene_Variant1
Caption: Supplementary file2 (XLSX 116 KB)
Genes (6): BRAF KIT PDGFRA RNF43 SDHA TP53

Column: 10120_2021_1190_MOESM2_ESM.xlsx-Sup_Table_2-Gene_Variant2
Caption: Supplementary file2 (XLSX 116 KB)
Genes (20): APC ATM BRAF CDKN2A EZH2 FBXW7 FGFR1 KDR KIT MPL MUTYH NF1 PDGFRA PIK3CA PTEN RB1 SDHA SMO TERT TP53

Column: 10120_2021_1190_MOESM2_ESM.xlsx-Sup_Table_2-Gene_Variant3
Caption: Supplementary file2 (XLSX 116 KB)
Genes (10): APC BRAF GNAQ KIT MDM2 PTEN RNF43 SMAD4 TERT TP53
